Paper: PMC13812977
Gene lists read by software from the paper's tables and supplementary files (Rummagene). Names were converted to human gene symbols, whatever the organism studied; row order is not kept.

Column: v1.xml-Table_1-Annexin
Genes (6): ANXA8, ANXA7, ANXA2, ANXA1, ANXA5, ANXA3
